Paper: PMC11900114
Source: Rummagene, which extracts columns of genes from supplementary tables. Genes are given as human symbols even where the study used another organism, and not in the table's order.

Column: ijms-26-01884.nxml-Table_3-Target
Genes (6): ATF3, CYBB, GAPDH, MMP9, NOX4, XDH
